Paper: PMC11390501 (part 2 of 2)
Gene lists read by software from the paper's tables and supplementary files (Rummagene). Names were converted to human gene symbols, whatever the organism studied; row order is not kept.

Column: Table2.csv--Unnamed_12
Genes (94): AADAC, ABCB4, ABCF1, AIF1, AKAP12, AKR1C2, ALDH2, APOA2, APOB, APOE, APOM, AREG, ASL, BIRC5, C6, CCL20, CCNB1, CENPW, CFHR2, CKS2, COXFA4L3, CREB5, CTSB, CXCL2, CXCL5, CYB5B, CYCS, CYP2D6, DBI, DDIT3, DNAJA1, DNAJB1, DUSP23, DUSP5, EEF1D, EGLN3, ETNK2, FBN1, FOSB, GAGE12J, H1-2, HES1, HMCN1, HPR, HSD17B13, IRF9, ITIH2, KLF6, LAMP1, LAPTM4A, LOX, MAD2L1, MKI67, MUC5B, MYH9, NDUFB3, NME1, NUF2, ODAM, ORM1, PBRM1, PCBD1, PGK1, POM121, PPP1R15A, PPP1R16A, PRC1, PROX1, PSMD4, PTTG1, PTTG1IP, RARS1, RGS1, RPN2, RRM2, S100A4, SLC5A6, SMYD3, SPARCL1, SPP1, TCF19, TDO2, TMT1B, TPX2, TSTD1, TTR, TUBA1B, UBE2C, UBE2S, UGT2B10, VDAC2, VEGFA, YPEL3, ZFAND2A

Column: Table2.csv--Unnamed_13
Genes (90): AFP, AIDA, AKR1C3, AKR1C4, ALDOA, ALDOB, ANXA1, ARG1, ARG2, ARL2BP, ARL6IP1, ARRDC2, BIRC5, BTG2, C9, CCN1, CCNB2, CCNL1, CD24, CD3D, CD3G, CD44, CENPK, CENPM, CENPU, CFHR1, CLDN4, CTSB, CYBA, CYP2B6, DDT, DUSP1, DYNC1H1, ENO2, FBP1, FETUB, FGG, FOSB, G6PC1, GDF15, GGACT, GOLT1A, GPAM, GPX2, GSTA2, H1-10, HGD, HGF, HMGB1, HMGCS2, HMGN3, HNRNPU, HPD, HPGD, HSPA1B, IL32, ITPR1, JPT1, KIAA1191, KIFC1, KLF6, LEFTY1, LIN7C, MAD2L1, MCCC1, MRPL14, NDUFV3, NNMT, NPPB, NUF2, OSGIN1, P4HA1, RGS2, RRM2, SERPINA3, SLC22A1, SPCS3, SPP1, SULT2A1, SYTL3, TK1, TMSB10, TNFAIP3, TNFRSF12A, TOP2A, TSPAN8, TUBB, TYMS, VTN, XBP1

Column: Table2.csv--Unnamed_14
Genes (93): ACAT1, ACSL6, ADH1B, AGXT, AHSG, AKR1C1, ANGPTL4, ANXA4, APOE, APOM, ARG1, ATP1A1, AZGP1, CCN1, CCNB1, CD164, CD37, CD53, CDH17, CDK1, CDKN3, CFHR3, CKAP4, COX6C, CXCL10, CXCL11, CYP2E1, DAG1, DEK, DUSP1, ERRFI1, F10, FABP1, FKBP3, FOS, FOSB, G6PD, GP2, GPC6, GPX2, H1-2, H4C3, HES6, HSD11B1, HSD17B6, HSPA1A, IER2, ILF2, IRS2, JUN, KLF4, KLRB1, KPNA2, KRT17, MAD2L1, MGAT1, MPC2, MRPL36, MSMO1, MT1A, MT1F, NDRG1, NUSAP1, ORM1, PAK1IP1, PBK, PCK2, PCLAF, PLP2, PPP1R15A, PRDX1, PSMB6, PTTG1, RNF43, RRBP1, RRM2, S100A10, SCD, SDSL, SHROOM1, SLC27A2, SLPI, SOX4, STMN1, TACC3, TMEM45A, TMSB4X, TNFSF14, TPX2, TRIB3, TXNIP, VPS13C, YPEL3

Column: Table2.csv--Unnamed_15
Genes (87): AKR1C3, AKR1C4, AR, ARL4D, ATF3, ATP5MK, AZGP1, BAAT, BIRC5, CAPN12, CAV1, CD69, CDC20, CDH2, CDK1, CEBPA, CELSR2, CENPM, CISD2, CKS1B, COA6, CPB2, CRACR2B, CTSB, DCXR, DGAT2, DHFR, DKK1, DNAJA4, DNAJB1, DPYD, EI24, ENO1, FBP1, FGA, FGL1, HAX1, HES1, HGF, HMGB2, HMGCS1, HNRNPC, HP, HYOU1, IFRD1, IGFBP3, IL2RG, LCN2, MAN2A1, MDK, MT1G, MYC, NAMPT, NECTIN2, PDIA3, PIGC, PON3, PTGR1, PTN, PTTG1, REL, RGCC, RNASE1, RRM2, RSL24D1, S100A16, S100A6, SCD, SERINC2, SERPINE1, SMC4, STT3B, SULT2A1, TDO2, TENT5A, TF, TFF1, THRSP, TK1, TMSB4X, TRIP11, TTR, TUBA1A, UBD, UBE2T, VAMP5, ZPR1

Column: Table2.csv--Unnamed_16
Genes (91): ADAM10, ADH4, AHSG, AKR1B10, AKR1C3, APOA1, APOB, APOC2, APOH, ARID5B, ATF3, BIRC5, C8G, CCL3L3, CCNB2, CD2, CDC42EP1, CFI, CHP1, CST7, CSTB, CYBA, DNAAF1, EFEMP1, EIF3H, EIF4EBP1, FCER1G, FGA, FOS, FST, G0S2, GTF2H5, GTSE1, H2AZ1, HES1, HILPDA, HMGB2, HMGN2, HSD17B6, HSPB1, HSPD1, HSPH1, IMPA2, IRF1, IRS2, KNG1, LBR, LDLR, LEAP2, LMAN1, LRCOL1, MET, MFSD2A, NHP2, NUPR1, PARP14, PEMT, PER1, PLG, PRELID1, PSMA3, PSMD10, PTGR1, RRM2, S100A9, SDC4, SEC23A, SLPI, SORBS2, SPC25, SPRYD4, TAGLN2, TES, TIMM17A, TK1, TMEM132A, TMEM141, TMEM243, TNFRSF12A, TOP2A, TPX2, TROAP, TSC22D1, TTR, TYMP, UBE2C, UGT2B4, UQCRB, WFDC3, ZFAND2A, ZG16

Column: Table2.csv--Unnamed_17
Genes (85): ADH1B, ADH1C, AHNAK, APOC3, ARF4, ARPC3, ATP5F1E, ATP5PO, C8G, CCNB1, CCNB2, CCT2, CD7, CFHR1, CHCHD2, CHI3L1, COL11A2, COXFA4L2, CTSW, CXCR4, CYB5R4, CYP2C9, CYP3A5, CYP3A7, DNAJB1, DNAJC12, DUSP1, DYNLL1, EGFL7, EGR1, EIF3E, ERG28, FABP1, FGB, FOS, FUNDC2, GPAM, GRAMD4, HMGB2, HP, IER3, IL13RA2, ITGA1, ITGAV, ITPRID2, KRT8, LARP7, LGALS1, MAP1LC3A, MCM7, MKI67, MT1E, NDC80, NINJ2, NR2F1, NR4A1, NTHL1, ORM2, PCLAF, PCNA, PRAP1, PSMA2, PTMA, RAN, RGS2, RRM2, SERPINA11, SFPQ, SHBG, SLC20A1, SLC67A1, SMC4, SOX6, SPI1, STC1, TM7SF2, TNS1, TOP2A, TTR, TUBA1B, UBE2C, UGT2B15, UGT2B17, ZC3H12A, ZNF331

Column: Table2.csv--Unnamed_18
Genes (94): ACSM2B, ADH4, AKR1B10, AKR1C3, ALDOB, ANKRD37, ANXA2, APOC1, ARHGDIB, ATAD2, ATP1A1, ATP5MC1, AZGP1, B2M, BACE2, BCLAF1, BHMT, BIRC5, BIRC7, BZW2, C12orf57, CCL4, CCNB1, CCNL1, CD69, CD74, CDC42, CDC6, CDCA3, CDKN3, CENPA, CFB, CFI, CHMP4B, CLNS1A, DBI, DSP, EFHC1, EIF4EBP1, EPCAM, EPHX2, FASN, FLNB, FN1, GPC3, GPD1, GPX2, GSTA1, H2AC6, HCST, HES4, HM13, HMGB2, HNRNPH2, HPGD, HSPA1A, HSPA5, IGF2, ITGAV, ITPR2, JUN, JUND, LENG8, LETM2, MAD2L1, MAGEB2, MARCKSL1, MDH1, MMP11, MPC2, NEB, NUSAP1, PBK, PLEKHB1, PROZ, PRSS21, PTTG1, RAC2, RRBP1, SAA1, SAA4, SDSL, SF3B5, SLC25A25, SLC51A, SMIM14, SQSTM1, TM4SF4, UBE2C, UBE2S, WEE1, ZFP36, ZG16B, ZWINT

Column: Table2.csv--Unnamed_19
Genes (92): ADH1C, AKR1C1, APOA1, APOM, AREG, ARL6IP1, ARPC5, ATP5MC3, AURKB, BHLHE40, C1QC, CA9, CAPZB, CCNB2, CD2, CD3E, CENPF, CNFN, COX7A2, CYP2A7, CYSTM1, DDIT3, DST, EGR1, EXOC5, FAM89A, FGA, FGFR2, FGL1, FUNDC2, GABARAPL1, GBP2, GPLD1, GPX3, GSTP1, H1-2, HERPUD1, HMGB2, HSPA6, HSPBP1, HSPH1, ITPR2, KLF5, MAN1A2, MAN2A1, MAP1LC3A, MICOS10, MKI67, MT1X, MYBL2, NR0B2, ONECUT2, PAG1, PCK1, PLG, PON3, PRAP1, PTTG1, QDPR, RBP5, RESF1, RGS13, S100A4, S100P, SAA4, SCCPDH, SCRN2, SEC11C, SERPINB1, SERPINC1, SERPIND1, SLC12A2, SLC67A1, SLPI, SNCG, SNRPB, ST6GAL1, SULT1A1, SULT1A2, TFF1, TGFBI, TMEM45A, TOP2A, TPX2, TTC39C, TUBB, TYMS, UBE2T, UGT2B15, ZFP36, ZNRF3, ZWINT

Column: Table2.csv--Unnamed_20
Genes (91): ADH1A, ARF4, CA9, CCL20, CCL4, CCL4L2, CCN1, CD74, CDK6, CENPM, CENPW, CFH, CKS2, CLU, COA3, COQ8A, COX4I1, CPEB4, CTTN, CYP4A11, CYP8B1, DAAM1, DNAJB9, DSP, DTX3L, EBP, EIF3I, ELF3, ENO1, ERH, F13B, GIMAP7, GLO1, GPLD1, GZMA, H1-0, HGD, HMGB2, HMGN2, HNRNPA2B1, HOPX, HPR, HSP90AB1, HSPA1B, IGFBP3, IL32, ITIH1, JMJD1C, JUNB, KLF10, LDHB, LYPD6B, LYZ, MAD2L1, MASP2, MPC2, MRPL36, MT2A, MYBL2, NFKBIZ, NMD3, NR2F6, NUSAP1, PDK1, PGM3, PLA2G2A, PLG, PRC1, PRSS3, PSMB9, RBP4, RDH12, RGN, SCD, SGK1, SMC4, SOX9, SPC24, SPC25, SPINK1, SPON2, SRRM2, STAT1, TENT5A, THRSP, TKT, TM7SF2, TMEM205, TTC14, ZFAND5, ZGPAT

Column: Table2.csv--Unnamed_21
Genes (90): AADAC, AKAP12, ANG, ANKRD1, APMAP, AQP9, ARF6, ATF5, ATOX1, ATP1B1, ATP6V0B, C5orf46, CDC20, CDK1, CDKN1C, CEBPD, CENPA, CENPF, CFB, CITED2, CKS1B, CLEC2D, COPE, CPS1, CYP2B6, DEPDC1, DSP, DTYMK, DUSP5, ELMOD3, EMP3, EPB41L4B, EPHX1, ETV7, F10, F5, FABP6, FGA, FILIP1, G6PC1, GBP1, H2AZ1, H4C3, HHEX, HNF4A, HSPB1, IDH2, INSIG2, ITIH4, KIF4A, KLHDC2, LBP, LUM, MCM7, MSMO1, MT1X, MUC1, N4BP2L2, NDUFS5, NEK2, NES, NNMT, OARD1, PA2G4, PARK7, PDK4, PFN2, PGLYRP2, POLR2L, PON3, PPP1R15A, PSMB3, RAB5IF, RBBP6, RBM3, RBP4, RGS2, RNF213, SDF2L1, SGO1, SIRT7, SORBS1, SPTBN1, TF, TMCC1, TMSB4X, TSPAN8, TUBB, UGT2B7, VNN1

Column: Table2.csv--Unnamed_22
Genes (90): AGXT, AHSG, AKR1C3, ANGPTL3, APCS, ATF3, ATP6V0B, ATP6V1E1, BCL6, BEX3, BIRC3, C8G, CA12, CCDC91, CCN1, CCND1, CD27, CD74, CDC20, CDH2, CEMIP2, CENPF, CENPN, CENPU, CENPW, CFHR2, CLDN1, CLU, COX8A, CTSL, CYP4A11, CYP4F12, DDIT3, EGLN1, EGLN3, ELF3, FAM177A1, FGA, FSTL3, GPR65, GPX2, GSTA1, H2AZ1, H2AZ2, HMGB2, HMGCS2, HPR, HSPA1A, INHBE, ITPR2, KLF10, KLF6, LAPTM5, LBP, MISP, NDUFA1, NDUFA7, NDUFB9, PAK1IP1, PARK7, PERP, POLR2D, PPIF, PRR11, RABAC1, RACGAP1, RAP2B, RBM3, REEP6, RESF1, RGS1, S100A14, SDC1, SERPINA5, SF3B4, SGO1, SLC25A30, SOX4, SPA17, TFR2, THRSP, TOP2A, TP53INP1, TTN, TTR, TTYH1, UGDH, VMP1, WEE1, ZWINT

Column: Table2.csv--Unnamed_23
Genes (91): ABCB4, ACSM2A, ADH1C, AFM, APOB, ASPDH, ATF7IP2, BIRC3, BNIP3L, CCL5, CCNB2, CDC20, CEMIP2, CENPA, CENPF, CLDN3, COPE, COX7B, COXFA4L3, CXCL3, CXCL8, CYP2A7, CYP4A11, DNAJB4, DTYMK, DUSP1, DUSP2, ERO1A, ETHE1, F10, FAM229A, FETUB, FGG, FGL1, FKBP4, FST, G6PC1, GAMT, GGH, GHR, GPR88, GSTA1, GTF3C6, HINT2, HMGCS2, HNRNPU, HSPH1, IER5, ITM2A, LAMTOR3, LDHB, LDLR, LGALS1, LOX, LYZ, MCM7, MDK, MGST3, NDUFA7, NDUFB1, NEB, NPM3, NUSAP1, PCNA, PLPP3, PNCK, POR, PRC1, PRDX4, PSME1, PTPRC, RAD21, RAD51AP1, RRM2, SAA1, SAA4, SERTAD1, SHBG, SLC2A1, SLC33A2, SLC39A14, STX1B, SYNPO, TACC3, TMC5, TMED2, TP53INP1, TPM1, TRIB1, TUBB4B, UGT2B4

Column: Table2.csv--Unnamed_24
Genes (95): A1BG, ACP1, ACTG1, ADH1C, ADIPOR2, AHSG, AKR1B10, AKR1C1, AR, ATP5MC2, C1QA, C7, C9orf72, CCL4, CD7, CDC20, CEBPD, CENPN, CES2, CFB, CHI3L1, CNN3, COX5A, CTSE, CYP2D6, DAB2, DAXX, DUSP1, EIF1AD, EIF5A, F2, FABP5, FASN, FBXO25, FBXO32, FGG, FN1, FTL, GAR1, GCKR, HMGN2, HPX, HSP90B1, ID1, ITGA5, ITGA6, JPT1, LAMB1, LPCAT1, MARCKSL1, MGST1, MIF, NAT8, NDC80, NFKBIZ, NNMT, NUF2, OAZ2, P4HA2, PABPC1, PAPSS2, PBK, PCOLCE, PFKFB3, PGA4, PHF19, POU2AF2, PPARA, PRC1, PSMC5, RRP12, SEC11C, SERPINB1, SLC22A1, SLC25A5, SLC27A5, SMC4, SNRPD2, SPAG5, TFF3, TIMP3, TM4SF1, TM4SF5, TMEM106C, TMEM14C, TMEM97, TMT1B, TSC22D3, TTR, UBE2C, UBE2T, UQCR10, ZNF280D, ZNF281, ZWINT

Column: Table2.csv--Unnamed_25
Genes (92): AGMO, AK4, AKR1C1, AKR1C4, APOC4, ARG1, ATP5MC1, BAG3, BDH1, C1orf122, CCNA2, CD14, CD8A, CEACAM1, CENPW, CHCHD10, CKS1B, CLIC1, CNDP2, COPS9, COX5A, COXFA4L2, COXFA4L3, CYB5A, CYBA, CYP3A5, DEFB1, DHRS2, DTYMK, DUSP10, DUSP2, EIF3G, ERICH5, FABP1, FAM13A, FDFT1, GBP4, GNMT, GRB10, GRN, GSN, GSTA1, H2AZ2, HMGB1, HSP90AB1, IL17RB, ING1, ITIH2, KIF2C, KIFC1, KPNA2, KRT8, LECT2, LGR4, LYAR, MCL1, MKI67, MYL12B, MYL6, NFKBIA, NR4A1, NUSAP1, OTC, PALS1, PLCG2, PLG, POP4, PPARGC1A, PSMB9, RNASE1, RNF5, RNPEPL1, SERPINA11, SERPINC1, SERPIND1, SFN, SLA, TBX3, TM4SF5, TNFRSF12A, TOP2A, TPX2, TRIP13, TRMT61B, TSC22D2, TUBB, TUG1, TXNIP, TYROBP, UBE2C, UBE2T, WSB1

Column: Table2.csv--Unnamed_26
Genes (90): ACAT1, AGR2, AKR1C1, ALDH2, ANKFN1, ANXA2, APOC2, APOF, APOH, ARG1, ASPDH, AURKA, BAMBI, C12orf57, C21orf58, CCL3, CDH6, CDK1, CDKN2B, CEBPA, CKS1B, COX7B, CPS1, CRIP1, CRTAM, CXCL13, DCDC2, EHD4, EIF4A2, ELF3, ERP29, ETS2, FASN, FST, GADD45B, GPLD1, GSTA2, GZMA, HEBP2, HELLS, HES1, HHEX, HMGCS1, HP, HPR, HPX, HSPA5, IFI35, IFITM2, IL32, IL6R, ISG15, LRRC3, MAN1A1, MCL1, NEK2, OCIAD2, OPN3, OST4, PAH, PCLAF, PDZK1, PITHD1, PLA1A, PLIN2, PPP1R15A, RGS10, RHOB, RNF5, SERPINA3, SERPINA4, SERPIND1, SERPINI1, SGO2, SLC67A1, SPC25, SRGN, TDP2, TENT5A, TM4SF5, TMEM70, TNFRSF12A, TP53INP1, TRIB3, TRIP13, TROAP, TUBA1B, UBE2C, VMP1, ZWINT

Column: Table2.csv--Unnamed_27
Genes (88): AADAC, ABLIM1, ACSL4, ACTG1, ADH1A, AK4, AMFR, ANKRD12, APOA2, APOH, ASL, ASPM, ATF3, AURKB, BAG3, BCAP31, BTG2, C11orf68, CAV2, CDCA3, CENPA, CENPW, CRIP2, CSRNP1, CTNNB1, CTSS, CXCL1, CYP2C8, CYP3A5, CYP4F2, DNAJB4, EPHX1, FGG, FOS, FOXM1, FOXP1, GATM, GPAT3, GSTA2, H2AC6, H2AZ1, HCST, HMGCR, HMGCS2, HSD17B6, JUNB, JUND, KLF10, KLF6, KLRB1, KRT18, LAPTM5, LECT2, LSM5, MARCKSL1, MATN2, MCL1, MDK, MT1E, MXD3, NDUFB1, PALLD, PANX2, PGK1, PRC1, PRG4, PSMC3, S100A4, S100A8, SAT2, SDC2, SDC3, SELENOK, SGO2, SKA1, SLC27A5, SNAI2, SPINT1, TK1, TM2D3, TSHZ2, TSPAN8, TXN, TYMP, UBA52, UBE2T, VSNL1, ZFP36

Column: Table2.csv--Unnamed_28
Genes (91): ADH1C, AGXT, AKR1B10, AKR1C1, APOA1, ARL4C, ASCL1, ATP5F1B, BLVRB, BRI3, BTF3, C8A, CD3E, CD74, CDCA3, CDKN3, CENPM, CHDH, COXFA4L2, CXCL6, CYP2C9, DHFR, DTYMK, DUSP6, EMP3, FADS1, FGB, G0S2, GDF15, GOLGB1, GRHPR, H4C3, HERPUD1, HMGB1, IER2, IGFBP1, ITIH3, ITSN2, JPT1, KLF5, KNG1, LRG1, LYSET, MAT2A, MDM4, MIF, MKI67, MT1E, MTMR4, NDC80, NDUFA13, NFIB, NFKBIZ, NR1I3, PA2G4, PCK1, PHYH, PLA2G2A, PLEC, PLIN5, PMAIP1, PPHLN1, PSMD8, PTGES, RAN, RAPGEF1, RGCC, RND3, S100A10, SAA4, SAMSN1, SERPINA1, SERPINA6, SRM, STC2, TACC1, TACC3, TAP2, TBX3, TM7SF2, TMEM45B, TMSB10, TPX2, TTYH3, TUBA1B, UGT3A1, VNN2, VPS29, VSNL1, WEE1, ZKSCAN1

Column: Table2.csv--Unnamed_29
Genes (88): AADAC, ACSL3, ACSL4, AKAP9, ANGPTL4, APCDD1, APOB, ATP2B1, ATP5PD, AURKB, C1QB, CBX4, CCL4L2, CCNB1, CD59, CDC20, CDK1, CENPE, CENPU, CHCHD1, CHMP2B, CIDEB, COBLL1, COPRS, CORO1A, CXCL2, CXCL8, DGAT1, DPYS, EIF3F, ELF1, ERBB3, EZR, FAM229B, FOS, FOXA3, GSTA1, H1-2, HKDC1, HRG, HSD11B1, IER2, IL32, KIFC1, LCLAT1, LEAP2, LGALS4, LSS, LYZ, MCM7, MSMO1, MT1X, MTCH2, MXD3, MYBL2, NDUFB8, NFKBIZ, ONECUT2, PADI1, PAGE5, PAICS, PARP4, PCBD1, PDZK1, PHLDA1, PKIB, PSME2, QTRT1, RAB13, RAC3, RCC1, RNF213, RPN1, RRM2, SDSL, SEC61B, SELENOP, SGO1, SLC25A47, SNRNP200, SORBS2, SPARCL1, TIMP1, TM4SF5, TPX2, UGT2B4, URI1, ZNF341

Column: Table2.csv--Unnamed_30
Genes (92): AFM, AIF1, ANAPC11, ANG, ANKRD37, ATG3, BICDL2, BIRC3, BRD2, BTG2, C8G, C8orf82, CCT6A, CD53, CDC20, CDCA3, CIDEB, CLSPN, CLTA, CNBD2, CRYAB, CXCL2, CYP2A7, CYP3A7, DDAH2, DEPDC1, DOLPP1, DUSP1, DYNLL1, EGLN3, ENAH, EPHX1, ERO1A, FAH, FAM53C, FBP1, FTCD, FTL, FYB1, G6PD, GAL3ST1, H2AC6, H2AZ1, HAAO, HBA2, HBB, HES1, HNRNPA1, HPR, HSPA5, ITIH3, JUND, KLF5, LAMTOR5, LDHA, LRRC58, MAD2L1, MAP7D2, MORF4L2, MRPL33, MTDH, MXD1, NACA, NOTUM, NUSAP1, PDIA4, PEPD, PGLYRP2, PGM1, PLEKHO1, PLK1, POC1A, POMP, PRC1, PSME2, PZP, RAD21, RALGAPA2, RDX, SERBP1, SLA, SLC22A7, SLC39A14, SMC4, THBS1, TM4SF1, TM4SF20, TNFRSF12A, TPPP3, TUBB, UGCG, VDAC3

Column: Table5.csv--Supplementary_Table_5_signature_gene_list_of_macrophage_cells
Genes (10): HFE, HLA-A, HLA-B, HLA-C, HLA-F, HLA-G, PSMB8, PSMB9, TAP1, TAP2

Column: Table5.csv--Unnamed_1
Genes (15): HLA-DMA, HLA-DMB, HLA-DOA, HLA-DPA1, HLA-DPB1, HLA-DQA1, HLA-DQA2, HLA-DQB1, HLA-DQB2, HLA-DQB3, HLA-DRA, HLA-DRB1, HLA-DRB3, HLA-DRB4, HLA-DRB5

Column: Table5.csv--Unnamed_3
Genes (25): CCND2, CCNE1, CD44, CXCR4, E2F3, EDN1, EZH2, FGF18, FGFR1, FYN, HEY1, ITGAV, JAG1, JAG2, MMP9, NOTCH1, PDGFA, PTK2, SPP1, STC1, TNFAIP6, TYMP, VAV2, VCAN, VEGFA

Column: Table6.csv--Unnamed_1
Genes (199): ACTR3, ANAPC16, ANKRD10, ANXA2, ANXA5, ANXA6, APOBEC3C, APOBEC3G, ARL6IP1, ARL6IP5, ARPC1B, ARPC3, ARPC4, ARPC5, ATP5F1A, ATP5F1B, ATP5F1C, ATP5MC2, ATP5MC3, ATP5MG, ATP6V0E1, BRK1, BUB3, C11orf58, CALM3, CAP1, CAPZB, CASP4, CBX3, CCL3, CCL4, CCL4L1, CCNDBP1, CD164, CD27, CD38, CD63, CDK2AP2, CHCHD2, CLIC1, CNOT9, COPE, COTL1, COX5A, COX6A1, COX6C, COX7A2, COX7C, COX8A, CSNK2B, CTSC, CTSD, CTSW, CXCR6, CYBC1, CYRIB, DDOST, DENND2D, ECH1, EDF1, EID1, EIF3C, EIF3H, EIF4H, ELOB, ETNK1, EWSR1, FKBP1A, GABARAP, GBP2, GBP5, GIMAP4, GIMAP7, GMFG, GNG5, GPI, GSTP1, GZMA, GZMB, GZMH, HAVCR2, HCST, HINT1, HLA-DPA1, HLA-DPB1, HLA-DRA, HLA-DRB1, HLA-DRB5, HMGB2, HMGN1, HMGN2, HNRNPF, IDH2, IFI16, IFI6, IFNG, IKZF3, IL2RB, INPP4B, IRF9, ISG15, ITM2A, KLRD1, LASP1, LAT, LCK, LCP2, LDHB, LSP1, LY6E, LYST, M6PR, MAP4K1, MAT2B, MIF, MOB1A, MT2A, MYL12B, NDUFA13, NDUFB8, NKG7, NONO, OST4, PARK7, PDCD1, PGAM1, PKM, PLAAT4, PPIB, PPP1CA, PRDM1, PRDX1, PRELID1, PRF1, PRKAR1A, PRR13, PSMA1, PSMA2, PSMA3, PSMA5, PSMA6, PSMA7, PSMB1, PSMB10, PSMB3, PSMB4, PSMB8, PSMB9, PSMD8, PSME2, PSTPIP1, PTPN6, PTPN7, PYHIN1, RAB27A, RAC2, RAN, RBPJ, RHOA, RNASEK, RPN1, S100A11, S100A4, SASH3, SH2D1A, SH3KBP1, SHISA5, SIRPG, SIT1, SLAMF7, SLC25A5, SNRPB, SNRPD2, SOD1, SPCS1, SRP14, SRP9, SSR4, STAT1, SUB1, SUMO2, SURF4, TAP1, TIGIT, TNFRSF1B, TPI1, TRAF3IP3, TRMT112, TSPO, TUBB, U2AF1, UBE2L6, UBE2V1, UBXN1, UCP2, WDR1, XRCC5, XRCC6, YWHAE

Column: Table6.csv--Unnamed_2
Genes (10): CTSW, GNLY, GZMA, GZMB, GZMH, KLRB1, KLRD1, KLRK1, NKG7, PRF1

Column: Table6.csv--Unnamed_3
Genes (10): BTLA, CD244, CTLA4, LAG3, LCK, PDCD1, TIGIT, TNFRSF4, TNFRSF9, TNFSF12

Column: Table6.csv--Unnamed_4
Genes (90): AKT1, AKT2, AKT3, BCL10, CARD11, CBL, CBLB, CBLC, CD247, CD28, CD3D, CD3E, CD3G, CD4, CD40LG, CD8A, CD8B, CDC42, CDK4, CHP2, CHUK, CSF2, CTLA4, FOS, FYN, GRAP2, GRB2, HRAS, ICOS, IFNG, IKBKB, IKBKG, IL10, IL2, IL4, IL5, ITK, JUN, KRAS, LAT, LCK, LCP2, MALT1, MAP3K14, MAP3K8, NCK1, NCK2, NFAT5, NFATC1, NFATC2, NFATC3, NFATC4, NFKB1, NFKBIA, NFKBIB, NFKBIE, NRAS, PAK1, PAK2, PAK3, PAK4, PAK6, PDCD1, PDK1, PIK3CA, PIK3CB, PIK3CD, PIK3CG, PIK3R1, PIK3R2, PIK3R3, PIK3R5, PPP3CA, PPP3CB, PPP3CC, PPP3R1, PPP3R2, PTPN6, PTPRC, RASGRP1, RELA, RHOA, SOS1, SOS2, TEC, TNF, VAV1, VAV2, VAV3, ZAP70

Column: Table6.csv--Unnamed_5
Genes (163): ACTB, ACTG1, AGFG1, AKAP5, ALDOA, ANKRD10, APLP2, ARF6, ARID4B, ARL6IP5, ARNT, ARPC2, ARPC5L, ATP5F1B, B2M, CADM1, CALM2, CAPRIN1, CBLB, CCL3, CCL4L1, CCL4L2, CCND2, CD2, CD200, CD27, CD7, CD74, CD8A, CD8B, COTL1, CSDE1, CSF1, CTLA4, CXCL13, CXCR6, DDX3X, DDX5, DGKH, DUSP2, DUSP4, EDEM1, EID1, ENTPD1, ESYT1, ETNK1, ETV1, EWSR1, FABP5, FAM3C, FASLG, FCMR, FCRL3, FYN, GALNT1, GBP2, GFOD1, GNAS, GOLPH3, GPR174, H3-3B, HAVCR2, HLA-A, HLA-DMA, HLA-DPA1, HLA-DQB1, HLA-DRB1, HNRNPC, HNRNPK, HSPA1A, HSPA1B, HSPB1, ID3, IDH2, IFI16, IFNG, IGFLR1, IL2RG, IRAG2, IRF8, IRF9, ITGAE, ITK, ITM2A, KIR2DL4, KLRK1, LAG3, LDHA, LIMS1, LITAF, LSP1, LUC7L3, LYST, MATR3, MYO7A, NAB1, NBL1, NCOA3, NCOR2, NFATC1, NSUN2, OGA, OSBPL3, PAG1, PAM, PAPOLA, PCED1B, PDCD1, PDE7B, PDIA6, PGGHG, PHLDA1, PRF1, PRKCH, PSMB9, PTMS, PTPN11, PTPN6, PTPN7, PTPRCAP, RAB27A, RAPGEF6, RASSF5, RDH10, RGS2, RGS4, RNF149, RNF19A, ROCK1, SDF4, SEMA4A, SIRPG, SLA, SNAP47, SNX9, SPDYE5, SPRY2, SRGN, SRSF1, SRSF4, STAT1, STAT3, SYT11, TAP1, TBC1D4, TBL1XR1, TIGIT, TMBIM6, TNFRSF1B, TNFRSF9, TNS3, TOX, TOX2, TPI1, TRAF5, TRIM22, UBB, UBC, UBE2F, VCAM1, WARS1, ZC3H12C, ZDHHC6

Column: Table6.csv--Unnamed_6
Genes (153): ABL1, ANAPC1, ANAPC10, ANAPC11, ANAPC13, ANAPC2, ANAPC4, ANAPC5, ANAPC7, ATM, ATR, BUB1, BUB1B, BUB3, CCNA1, CCNA2, CCNB1, CCNB2, CCNB3, CCND1, CCND2, CCND3, CCNE1, CCNE2, CCNH, CDC14A, CDC14B, CDC16, CDC20, CDC23, CDC25A, CDC25B, CDC25C, CDC26, CDC27, CDC45, CDC6, CDC7, CDK1, CDK2, CDK4, CDK6, CDK7, CDKN1A, CDKN1B, CDKN1C, CDKN2A, CDKN2B, CDKN2C, CDKN2D, CHEK1, CHEK2, CREBBP, CUL1, DBF4, DNA2, E2F1, E2F2, E2F3, E2F4, E2F5, EP300, ESPL1, FEN1, FZR1, GADD45A, GADD45B, GADD45G, GSK3B, HDAC1, HDAC2, LIG1, MAD1L1, MAD2L1, MAD2L2, MCM2, MCM3, MCM4, MCM5, MCM6, MCM7, MDM2, MYC, ORC1, ORC2, ORC3, ORC4, ORC5, ORC6, PCNA, PKMYT1, PLK1, POLA1, POLA2, POLD1, POLD2, POLD3, POLD4, POLE, POLE2, POLE3, POLE4, PRIM1, PRIM2, PRKDC, PTTG1, PTTG2, RAD21, RB1, RBL1, RBL2, RBX1, RFC1, RFC2, RFC3, RFC4, RFC5, RNASEH1, RNASEH2A, RNASEH2B, RNASEH2C, RPA1, RPA2, RPA3, RPA4, SFN, SKP1, SKP2, SMAD2, SMAD3, SMAD4, SMC1A, SMC1B, SMC3, SSBP1, STAG1, STAG2, TFDP1, TFDP2, TGFB1, TGFB2, TGFB3, TP53, TTK, WEE1, WEE2, YWHAB, YWHAE, YWHAG, YWHAH, YWHAQ, YWHAZ, ZBTB17
